Paper: PMC10885383
Source: Rummagene, which extracts columns of genes from supplementary tables. Genes are given as human symbols even where the study used another organism, and not in the table's order.

Column: 12864_2024_10109_MOESM1_ESM.xlsx-S2-Table_S2_Primers_information_for_RT-qPCR_and_genomic_amplification_used_in_this_study
Genes (10): MX2, ABCG1, BACE2, FGFR2, ZBTB21, GAPDH, TFF1, PRDM15, MX1, LPAR1

Column: 12864_2024_10109_MOESM1_ESM.xlsx-S6-Unnamed_3
Genes (71): TGM2, COL3A1, AMFR, GPC4, FOXA2, PHLDA1, ACTN4, INPP4B, FAM3C, FGFR2, CPOX, MYH9, RPL17, JUN, SNCA, CD82, CD47, CNDP2, SEMA3C, MMP9, PRPF31, FABP5, FLI1, EFNB2, CYP2R1, CEP70, YES1, ADAM19, PCDHAC2, JAG1, ZFP36L2, HMGA1, HOXB2, NFYA, ANGPT1, B3GALNT1, GOLM1, EGFR, PRNP, PPP2R3A, G3BP1, ADRB2, MNMIP1, PSMD10, LIPE, CYCS, LPAR1, ANXA2, F11R, ANO1, ABCC5, CDC20, TPBG, IL18R1, ALCAM, HMGA2, GLUL, HK2, TGFBI, UTRN, IRS1, FUS, CD59, BHLHE41, BCL10, PTK6, DECR1, CRYZ, APP, MEN1, TRIB1
